Paper: PMC10590321
Gene lists read by software from the paper's tables and supplementary files (Rummagene). Names were converted to human gene symbols, whatever the organism studied; row order is not kept.

Column: 432_2023_5151_MOESM1_ESM.docx-1-Gene
Caption: Supplementary file1 (DOCX 46 KB)
Genes (31): CALHM6, CD1A, CD1C, CD1E, CPVL, CSF2RA, FCER1A, GSN, HCK, HLA-DMB, HLA-DQA1, HLA-DQA2, HLA-DQB1, HLA-DQB2, IDO1, IRF8, LGALS2, LST1, MS4A6A, NDRG2, PAK1, PKIB, PLAC8, PLD4, PLEK, PPP1R14A, RNASE6, S100B, SERPINF1, SMCO4, SPI1

Column: 432_2023_5151_MOESM1_ESM.docx-1-Gene_1
Caption: Supplementary file1 (DOCX 46 KB)
Genes (31): AIF1, ALDH2, C1orf54, CD300A, CD83, CD86, CFP, CLEC10A, CLEC4A, CLIC2, CLN8, CST3, CTSH, DAPP1, FGL2, GAPT, GRN, HLA-DMA, HLA-DRB5, IFI30, IGSF6, IL18, KCNMB1, LGALS9, LY86, MNDA, NOPCHAP1, RAB32, TASL, TSPAN13, TYROBP

Column: 432_2023_5151_MOESM1_ESM.docx-1-Gene_2
Caption: Supplementary file1 (DOCX 46 KB)
Genes (20): CD2, CD3D, CD3E, CD69, CD7, CLEC2D, CTSW, EVL, GIMAP4, GIMAP7, GZMA, IL32, IL7R, ITM2A, LCK, NKG7, PIK3IP1, PPA1, PPP2R5C, SLA

Column: 432_2023_5151_MOESM1_ESM.docx-2-Gene
Caption: Supplementary file1 (DOCX 46 KB)
Genes (17): ALDH2, CD1E, CD2, CFP, CLEC10A, CLEC2D, CTSH, FGL2, GAPT, GIMAP4, GIMAP7, HLA-DMA, HLA-DMB, IGSF6, IRF8, LY86, PLD4

Column: 432_2023_5151_MOESM1_ESM.docx-2-Gene_1
Caption: Supplementary file1 (DOCX 46 KB)
Genes (16): AIF1, CD300A, CD69, CPVL, EVL, FCER1A, HCK, HLA-DQA1, HLA-DRB5, IL7R, LST1, MNDA, MS4A6A, NDRG2, PIK3IP1, PLEK
